Gene lists read by software from the paper's tables and supplementary files (Rummagene). Names were converted to human gene symbols, whatever the organism studied; row order is not kept.

Genes (1213): A2M, AAMDC, ABCA2, ABCC5, ABCD3, ABCD4, ABHD2, ABLIM1, ABT1, ABTB2, ACAA2, ACADM, ACAT1, ACBD5, ACLY, ACO1, ACSL1, ACSS2, ACTA1, ACTB, ACTC1, ACTG1, ACTN1, ACTN2, ACTR8, ADAM23, ADAMTS12, ADAMTS9, ADAR, ADCY6, ADD1, ADGRF5, ADH5, ADIPOR1, ADPRHL1, ADRB1, AFDN, AFF4, AFG3L2, AGK, AGT, AHNAK, AHR, AIFM1, AIMP2, AKAP11, AKAP13, AKAP6, AKAP9, ALAS1, ALDH1L1, ALDH5A1, ALDH6A1, ALDOA, ALDOC, AMOTL2, ANK2, ANK3, ANKMY2, ANKRD1, ANKRD2, ANKRD30BL, ANKRD46, ANKRD52, ANP32A, ANXA11, ANXA5, ANXA6, ANXA7, AOPEP, AP1G1, AP2B1, APLNR, APLP2, APOBEC2, APOD, APOL2, APP, AQP1, ARCN1, ARF6, ARFGEF2, ARHGDIA, ARHGEF12, ARHGEF17, ARID1A, ARID2, ARIH1, ARIH2, ARL10, ARL6IP5, ARPC2, ARPC5, ARPP19, ARRDC4, ART3, ASAH1, ASB2, ASCC3, ASPH, ASPN, ATAD2B, ATF4, ATF7IP, ATMIN, ATOSA, ATP11B, ATP13A3, ATP1A1, ATP1A2, ATP1B1, ATP2A2, ATP2B4, ATP5F1A, ATP5F1B, ATP5F1C, ATP5F1D, ATP5F1E, ATP5IF1, ATP5MC2, ATP5MC3, ATP5MK, ATP6AP2, ATP6V0A1, ATP6V0E1, ATP6V1D, ATP6V1H, ATPAF1, ATRN, ATXN10, ATXN2L, AZIN1, B2M, B3GALT2, B3GNT2, BAG3, BCL7B, BMP2K, BNIP3, BNIP3L, BRWD1, BTG2, BZW1, BZW2, C14orf180, C18orf32, C1QC, C5orf15, C7, CACNA1D, CACNA2D1, CACNA2D3, CALD1, CALM1, CALR, CAMK2D, CAND1, CANX, CAP2, CAPNS1, CAPZA2, CAPZB, CASQ2, CAST, CAV1, CAV2, CAVIN1, CBFB, CCDC141, CCDC80, CCND1, CCND2, CCNT2, CCSER2, CCT8, CD151, CD164, CD34, CD36, CD55, CD59, CD63, CD74, CD81, CDC50A, CDH11, CDH13, CDH2, CDH5, CDIN1, CDK12, CDKN1A, CDS2, CELF1, CELF2, CFH, CFL2, CHD4, CHD9, CILP, CKAP4, CKB, CKM, CKMT2, CLEC14A, CLGN, CLIC4, CLIP1, CLK1, CLNS1A, CLPX, CLTA, CLTC, CLUH, CMPK1, CMYA5, CNBP, CNN1, CNN2, CNN3, CNOT11, CNTNAP2, COA1, COL15A1, COL1A1, COL1A2, COL21A1, COL3A1, COL4A1, COL4A2, COL5A2, COL6A1, COL6A3, COL8A1, COP1, COPB2, COPG1, COPS3, COPS4, COQ9, CORO1C, COX14, COX17, COX5A, COX6B1, COX7A2L, CPD, CPEB3, CPEB4, CPED1, CPNE3, CPQ, CPVL, CRADD, CREB5, CREBRF, CRIM1, CRIP2, CRYAB, CRYM, CRYZ, CS, CSDE1, CSRP3, CTDP1, CTIF, CTNNA1, CTNNA3, CTNNB1, CTSA, CTSL, CUL5, CXCL12, CXXC5, CYB5R3, CYC1, CYP2J2, CYRIB, DAGLB, DAPK3, DARS2, DAZAP2, DCTN5, DCUN1D2, DCUN1D4, DDI2, DDOST, DDX17, DDX24, DDX42, DDX5, DDX6, DEGS1, DGKD, DGLUCY, DGUOK, DHX9, DICER1, DIO2, DKK3, DLAT, DLC1, DLD, DLST, DMD, DNAAF9, DNAJA1, DNAJA3, DNAJB11, DNAJB14, DNAJB5, DNAJB9, DNAJC15, DPP10, DPYSL2, DPYSL3, DSG2, DSP, DST, DSTN, DUSP1, DUSP3, DUSP8, DYNC1H1, DYNC1LI2, DYNLL2, DYNLT1, DYRK2, ECHS1, ECI1, EDIL3, EEF1A2, EEF2, EFEMP1, EGLN3, EGR1, EID1, EIF1, EIF1B, EIF2B5, EIF2S3, EIF3A, EIF3I, EIF4A2, EIF4EBP2, EIF4G2, EIF5A, EIF5B, ELAC2, ELAVL1, ELF1, ELN, ENG, ENO3, ENPP4, EOGT, EPAS1, EPC1, EPG5, EPS15, EPS8, ERC1, ESYT2, ETFA, ETFDH, ETS1, ETS2, EXOC1, EXOC6B, EYA4, EZR, F3, FABP3, FAM120A, FAM222B, FASTKD1, FAT1, FBLN1, FBN1, FBXO3, FBXO32, FCHO2, FEM1B, FEM1C, FGF12, FH, FHIP2A, FHL1, FHL2, FHOD3, FILIP1, FITM1, FLNA, FLNC, FLT1, FMOD, FN1, FN3K, FNDC3A, FNDC3B, FNIP2, FOS, FOXP1, FRZB, FSTL1, FTL, FUBP1, FUCA2, FXR1, FZD8, G3BP1, G3BP2, GAB1, GABARAPL1, GANAB, GASK1B, GATA4, GATA6, GBE1, GCLC, GCNT2, GDI1, GDI2, GFOD1, GFRA1, GIGYF2, GIPC2, GJA1, GJA3, GLP1R, GLRX3, GLS, GLUL, GMFB, GNAI2, GNG12, GNL2, GNS, GOLGA3, GOLIM4, GPD1L, GPRC5B, GRB10, GRINA, GSK3B, GSN, GSTO1, GSTP1, GTF2B, GTF2F2, GYG1, GYS1, H1-10, H1-2, H2AZ2, H2BC21, H3-3B, HACD1, HADH, HADHA, HADHB, HAGH, HAND2, HARS1, HBP1, HBS1L, HDAC2, HEATR3, HECTD1, HEG1, HERC1, HIC1, HIGD1A, HIGD2A, HIPK2, HIPK3, HIVEP1, HLA-E, HMGB2, HNRNPA2B1, HNRNPDL, HNRNPH1, HNRNPH3, HNRNPK, HNRNPU, HOMER1, HOOK3, HRC, HSDL2, HSP90AA1, HSP90AB1, HSP90B1, HSPA4, HSPA5, HSPA8, HSPB1, HSPB6, HSPB7, HSPG2, HSPH1, HTRA3, HUWE1, IARS2, IDH2, IFI16, IFI44L, IGF1, IGF1R, IGF2, IGF2R, IGFBP5, IL6ST, ILK, IMMT, IMPA1, INPP4B, INS-IGF2, INSR, IPO7, IQCJ-SCHIP1, IREB2, IRS2, ISLR, ITGA3, ITGA7, ITGAV, ITGB1, ITM2B, ITM2C, IVNS1ABP, JAK2, JAZF1, JPH2, JUP, KANK1, KBTBD2, KCNIP4, KCTD12, KDELR2, KDM3A, KDM4A, KIAA0232, KIDINS220, KIF1B, KIF5B, KIFAP3, KIFBP, KLC1, KLF2, KLHDC2, KLHL24, KLHL31, KMT2C, KPNA4, KPNB1, KTN1, LAD1, LAMA2, LAMA4, LAMB2, LAMC1, LAMTOR1, LAPTM4B, LARGE1, LARP4, LCLAT1, LCOR, LDB3, LETM1, LGALS1, LGALS3, LGALS3BP, LGALS8, LHFPL2, LHFPL6, LIN7A, LMNA, LMO7, LMOD2, LNPEP, LPL, LPP, LRIG1, LRIG3, LRP1, LRP5, LRPPRC, LRRC28, LTBP1, LTBP2, LUM, MACF1, MACROH2A2, MAEA, MAGI2, MAOA, MAP1A, MAP1B, MAP2K4, MAP3K2, MAP3K20, MAP4, MAP4K3, MAPK1, MAPKAP1, MAPRE2, MARCHF7, MARF1, MARK3, MARK4, MASP1, MAST4, MB, MBD2, MBNL1, MBNL2, MCAM, MCCC1, MCCC2, MCF2L, MCL1, MCM3, MDH2, MED13, MED14, MEF2A, MESD, MEX3C, MFGE8, MFN2, MGAT4B, MGLL, MGP, MGST3, MIA3, MICU1, MIDN, MIGA1, MITF, MLEC, MLIP, MLLT10, MPC1, MPC2, MPHOSPH8, MPRIP, MRAS, MRC2, MRPL3, MRPL32, MRPL35, MRPS35, MRPS7, MSI2, MSN, MT-ATP6, MT-ATP8, MT-CO1, MT-CO2, MT-ND4, MT-ND4L, MT-ND5, MTDH, MTFR1L, MTPN, MXD4, MXRA7, MYADM, MYBPC3, MYDGF, MYH11, MYH6, MYH7, MYH9, MYL12A, MYL12B, MYL2, MYL4, MYL6, MYL9, MYLK3, MYO1C, MYOCD, MYOM1, MYOM2, MYOM3, MYOZ2, MYPN, MYZAP, NACA, NAP1L1, NAV1, NCAM1, NCEH1, NCK2, NCKAP1, NCOA4, NCOR1, NCOR2, NDFIP1, NDFIP2, NDN, NDRG2, NDRG4, NDUFA1, NDUFA10, NDUFA5, NDUFA6, NDUFA8, NDUFAB1, NDUFB6, NDUFS2, NDUFS6, NDUFV1, NDUFV2, NDUFV3, NEBL, NEK7, NES, NEXN, NFAT5, NFE2L1, NFIB, NFX1, NHLRC2, NIBAN1, NIPSNAP2, NMRK2, NNT, NPEPPS, NPTN, NR3C1, NR4A1, NRAP, NRARP, NRP1, NTM, NTN4, NUAK1, NUCB1, NUCLEOLIN, NUP214, NUP58, OBSCN, OGDH, OGT, OPA1, ORC2, OS9, OSBP, OSBPL8, OSBPL9, OST4, OTUD1, OXA1L, OXCT1, PABPC1, PAIP2, PAIP2B, PALLD, PALMD, PAM, PANK3, PARK7, PARN, PARP1, PARP14, PBX2, PCBP3, PCCA, PCDH7, PCGF5, PCM1, PCNX1, PCSK2, PDCD4, PDCD6IP, PDE12, PDE1C, PDE3A, PDE4DIP, PDE7A, PDHA1, PDHB, PDHX, PDK1, PDK2, PDK3, PDK4, PDLIM1, PDLIM5, PDP1, PDZD2, PEBP1, PER1, PERM1, PFKFB2, PFKP, PGAP4, PGM1, PGM5, PGRMC2, PHF10, PHF8, PHLDB2, PIAS1, PICALM, PIK3R1, PINK1, PITPNB, PKIA, PLCE1, PLCL1, PLCXD3, PLEC, PLEKHA5, PLIN2, PLIN4, PLN, PLPP1, PLPP3, PMP22, PMPCA, PMPCB, PNISR, PNPLA8, PNRC2, PODXL, POLR2L, POLR2M, POPDC2, POR, POSTN, POU2F1, PPARGC1A, PPFIA1, PPFIBP1, PPIB, PPID, PPIG, PPM1A, PPM1K, PPP1CB, PPP1R12A, PPP1R12B, PPP1R15B, PPP1R3A, PPP2CB, PPP2R1A, PPP2R5A, PPP3CB, PPP6R3, PRDM16, PRDX5, PRELP, PRKAA2, PRKACA, PRKAG2, PRKAR1A, PRKAR2B, PRKCSH, PRKDC, PRNP, PROS1, PROX1, PRPF8, PRR14L, PSAP, PSMA3, PSMB1, PSMB4, PSMD11, PSMD8, PSME3, PSMF1, PTGDS, PTGIS, PTN, PTPN3, PTPN4, PUM1, PUM2, PURA, PXYLP1, PYGB, QKI, RAB12, RAB14, RAB21, RAB2A, RAB33B, RAB3GAP1, RAB7A, RAC1, RAMP1, RAN, RASGEF1B, RASGRP3, RASSF3, RASSF8, RB1, RB1CC1, RBBP7, RBL2, RBM20, RBM24, RBPMS, RCAN2, RCN2, RCOR1, REPS1, RETREG1, REXO2, RFTN1, RGL1, RGMA, RHOA, RHOB, RHOBTB1, RHOBTB3, RHOT1, RIMOC1, RMDN1, RNASE1, RNF24, RO60, ROR1, RPA2, RPL11, RPL17-C18orf32, RPL3, RPL30, RPL3L, RPN1, RPN2, RPS12, RPS14, RPS4X, RPS6KB1, RPS8, RSRP1, RTCB, RTN4, RYR2, S100A1, SACS, SAMD4A, SAP18, SAR1B, SBDS, SCAF11, SCAPER, SCARA5, SCHIP1, SCOC, SDC2, SDHA, SDHB, SDHC, SEC16A, SEC22B, SEC24B, SEC24C, SEC31A, SEC31B, SECISBP2L, SEMA3C, SEMA4C, SEMA5A, SEPTIN9, SERINC1, SERINC3, SERPINB1, SERPINB6, SF3B3, SFRP1, SGCB, SGCD, SGCG, SGMS2, SGPL1, SH3D19, SH3PXD2A, SHANK3, SIAE, SIAH2, SKA2, SLAIN2, SLC11A2, SLC12A4, SLC16A1, SLC16A9, SLC19A2, SLC20A2, SLC25A3, SLC25A36, SLC27A6, SLC29A1, SLC38A7, SLC40A1, SLC41A1, SLC44A2, SLC5A1, SLC6A6, SLC8A1, SLCO5A1, SLK, SLMAP, SLX4IP, SMAD1, SMAD5, SMAD9, SMARCA1, SMARCA5, SMOC2, SMYD1, SMYD2, SNAPC3, SNAPIN, SNN, SNRK, SNRNP200, SNRPC, SNTA1, SNURF, SNX5, SNX9, SOD2, SORBS1, SORBS2, SORT1, SOS2, SP4, SPAG9, SPARC, SPARCL1, SPCS3, SPDYA, SPIN1, SPOCK1, SPOPL, SPPL2A, SPTAN1, SPTBN1, SRL, SRPX, SRSF1, SRSF5, SS18, ST3GAL1, STAG2, STARD7, STK38L, STOM, STRN3, SUCLA2, SUCLG1, SVIL, SYDE2, SYNM, SYNPO, SYNPO2, SYNPO2L, TACC2, TAF15, TAGLN, TAOK1, TAX1BP1, TBC1D4, TCAP, TCF25, TCF4, TCP11L2, TECR, TECRL, TENM2, TENT5A, TEX2, TEX36, TGFBR2, TGM2, TGOLN2, THADA, THBD, THBS1, THBS4, THRAP3, TIMP2, TIMP3, TJP1, TLCD4, TLCD4-RWDD3, TLE5, TLN1, TLN2, TLR4, TM4SF1, TM9SF2, TM9SF3, TMBIM6, TMED10, TMED5, TMEM120A, TMEM123, TMEM167A, TMEM182, TMEM248, TMEM258, TMEM47, TMEM65, TMEM70, TMEM94, TMLHE, TMOD1, TMT1A, TMX2, TNFAIP1, TNFRSF11B, TNKS2, TNNI3, TNNT2, TNPO1, TNRC6A, TNRC6B, TNS1, TNXB, TOM1, TOM1L2, TOMM7, TOR1AIP2, TPM1, TRAK2, TRAM1, TRDN, TRIB1, TRIM23, TRIM44, TRIP12, TSC2, TSC22D1, TSEN15, TSPAN12, TSPAN3, TSPAN5, TSPYL1, TTN, TUBA4A, TUBB, TUSC2, TWSG1, TXLNB, TXNIP, TXNL1, TXNRD1, UBA1, UBA2, UBAC1, UBC, UBE2H, UBE2V2, UBE4A, UBN2, UGCG, UGP2, UNC45B, UQCRB, UQCRC1, UQCRC2, USO1, USP11, USP22, USP46, USP47, USP53, VCL, VDAC1, VDAC2, VDAC3, VGLL4, VIM, VPS13C, VWA8, VWF, WBP2, WDR74, WIPI1, WNK1, WSB1, WWC3, XIRP1, XIRP2, XPO4, XPR1, XRCC6, XRN1, YME1L1, YOD1, YWHAB, YWHAG, ZBTB20, ZBTB38, ZCCHC14, ZEB1, ZFAND3, ZFAND5, ZFAND6, ZFHX3, ZFP36, ZFR, ZNF106, ZNF644, ZNF710, ZNF91
Column: 41598_2019_41491_MOESM3_ESM.xls-miRNA_target_genes-Target_Gene
Caption: be targeted by at least 7 out of the 17 selected miRNAs (Supplementary Table **S6**)  Supplementary Table S6

Genes (1201): A2M, AAMDC, ABCA2, ABCC5, ABCD3, ABCD4, ABHD2, ABLIM1, ABT1, ABTB2, ACAA2, ACADM, ACAT1, ACBD5, ACLY, ACO1, ACSL1, ACSS2, ACTA1, ACTB, ACTC1, ACTG1, ACTN1, ACTN2, ACTR8, ADAM23, ADAMTS12, ADAMTS9, ADAR, ADCY6, ADD1, ADGRF5, ADH5, ADIPOR1, ADPRHL1, ADRB1, AFDN, AFF4, AFG3L2, AGK, AGT, AHNAK, AHR, AIFM1, AIMP2, AKAP11, AKAP13, AKAP6, AKAP9, ALAS1, ALDH1L1, ALDH5A1, ALDH6A1, ALDOA, ALDOC, AMOTL2, ANK2, ANK3, ANKMY2, ANKRD1, ANKRD2, ANKRD30BL, ANKRD46, ANKRD52, ANP32A, ANXA11, ANXA5, ANXA6, ANXA7, AOPEP, AP1G1, AP2B1, APLNR, APLP2, APOBEC2, APOD, APOL2, APP, AQP1, ARCN1, ARF6, ARFGEF2, ARHGDIA, ARHGEF12, ARHGEF17, ARID1A, ARID2, ARIH1, ARIH2, ARL10, ARL6IP5, ARPC2, ARPC5, ARPP19, ARRDC4, ART3, ASAH1, ASB2, ASCC3, ASPH, ASPN, ATAD2B, ATF4, ATF7IP, ATMIN, ATOSA, ATP11B, ATP13A3, ATP1A1, ATP1A2, ATP1B1, ATP2A2, ATP2B4, ATP5F1A, ATP5F1B, ATP5F1C, ATP5F1D, ATP5F1E, ATP5IF1, ATP5MC2, ATP5MC3, ATP5MK, ATP6AP2, ATP6V0A1, ATP6V0E1, ATP6V1D, ATP6V1H, ATPAF1, ATRN, ATXN10, ATXN2L, AZIN1, B2M, B3GALT2, B3GNT2, BAG3, BCL7B, BMP2K, BNIP3, BNIP3L, BRWD1, BTG2, BZW1, BZW2, C14orf180, C18orf32, C1QC, C5orf15, C7, CACNA1D, CACNA2D1, CACNA2D3, CALD1, CALM1, CALR, CAMK2D, CAND1, CANX, CAP2, CAPNS1, CAPZA2, CAPZB, CASQ2, CAST, CAV1, CAV2, CAVIN1, CBFB, CCDC141, CCDC80, CCND1, CCND2, CCNT2, CCSER2, CCT8, CD151, CD164, CD34, CD36, CD55, CD59, CD63, CD74, CD81, CDC50A, CDH11, CDH13, CDH2, CDH5, CDIN1, CDK12, CDKN1A, CDS2, CELF1, CELF2, CFH, CFL2, CHD4, CHD9, CILP, CKAP4, CKB, CKM, CKMT2, CLEC14A, CLGN, CLIC4, CLIP1, CLK1, CLNS1A, CLPX, CLTA, CLTC, CLUH, CMPK1, CMYA5, CNBP, CNN1, CNN2, CNN3, CNOT11, CNTNAP2, COA1, COL15A1, COL1A1, COL1A2, COL21A1, COL3A1, COL4A1, COL4A2, COL5A2, COL6A1, COL6A3, COL8A1, COP1, COPB2, COPG1, COPS3, COPS4, COQ9, CORO1C, COX14, COX17, COX5A, COX6B1, COX7A2L, CPD, CPEB3, CPEB4, CPED1, CPNE3, CPQ, CPVL, CRADD, CREB5, CREBRF, CRIM1, CRIP2, CRYAB, CRYM, CRYZ, CS, CSDE1, CSRP3, CTDP1, CTIF, CTNNA1, CTNNA3, CTNNB1, CTSA, CTSL, CUL5, CXCL12, CXXC5, CYB5R3, CYC1, CYP2J2, CYRIB, DAGLB, DAPK3, DARS2, DAZAP2, DCTN5, DCUN1D2, DCUN1D4, DDI2, DDOST, DDX17, DDX24, DDX42, DDX5, DDX6, DEGS1, DGKD, DGLUCY, DGUOK, DHX9, DICER1, DIO2, DKK3, DLAT, DLC1, DLD, DLST, DMD, DNAAF9, DNAJA1, DNAJA3, DNAJB11, DNAJB14, DNAJB5, DNAJB9, DNAJC15, DPP10, DPYSL2, DPYSL3, DSG2, DSP, DST, DSTN, DUSP1, DUSP3, DUSP8, DYNC1H1, DYNC1LI2, DYNLL2, DYNLT1, DYRK2, ECHS1, ECI1, EDIL3, EEF1A2, EEF2, EFEMP1, EGLN3, EGR1, EID1, EIF1, EIF1B, EIF2B5, EIF2S3, EIF3A, EIF3I, EIF4A2, EIF4EBP2, EIF4G2, EIF5A, EIF5B, ELAC2, ELAVL1, ELF1, ELN, ENG, ENO3, ENPP4, EOGT, EPAS1, EPC1, EPG5, EPS15, EPS8, ERC1, ESYT2, ETFA, ETFDH, ETS1, ETS2, EXOC1, EXOC6B, EYA4, EZR, F3, FABP3, FAM120A, FAM222B, FASTKD1, FAT1, FBLN1, FBN1, FBXO3, FBXO32, FCHO2, FEM1B, FEM1C, FGF12, FH, FHIP2A, FHL1, FHL2, FHOD3, FILIP1, FITM1, FLNA, FLNC, FLT1, FMOD, FN1, FN3K, FNDC3A, FNDC3B, FNIP2, FOS, FOXP1, FRZB, FSTL1, FTL, FUBP1, FUCA2, FXR1, FZD8, G3BP1, G3BP2, GAB1, GABARAPL1, GANAB, GASK1B, GATA4, GATA6, GBE1, GCLC, GCNT2, GDI1, GDI2, GFOD1, GFRA1, GIGYF2, GIPC2, GJA1, GJA3, GLP1R, GLRX3, GLS, GLUL, GMFB, GNAI2, GNG12, GNL2, GNS, GOLGA3, GOLIM4, GPAT3, GPD1L, GPRC5B, GRB10, GRINA, GSK3B, GSN, GSTO1, GSTP1, GTF2B, GTF2F2, GYG1, GYS1, H1-10, H1-2, H2AZ2, H2BC21, H3-3B, HACD1, HADH, HADHA, HADHB, HAGH, HAND2, HARS1, HBP1, HBS1L, HDAC2, HEATR3, HECTD1, HEG1, HERC1, HIC1, HIGD1A, HIGD2A, HIPK2, HIPK3, HIVEP1, HLA-E, HMGB2, HNRNPA2B1, HNRNPDL, HNRNPH1, HNRNPH3, HNRNPK, HNRNPU, HOMER1, HOOK3, HRC, HSDL2, HSP90AA1, HSP90AB1, HSP90B1, HSPA4, HSPA5, HSPA8, HSPB1, HSPB6, HSPB7, HSPG2, HSPH1, HTRA3, HUWE1, IARS2, IDH2, IFI16, IFI44L, IGF1, IGF1R, IGF2, IGF2R, IGFBP5, IL6ST, ILK, IMMT, IMPA1, INPP4B, INS-IGF2, INSR, IPO7, IREB2, IRS2, ISLR, ITGA3, ITGA7, ITGAV, ITGB1, ITM2B, ITM2C, IVNS1ABP, JAK2, JAZF1, JPH2, JUP, KANK1, KBTBD2, KCNIP4, KCTD12, KDELR2, KDM3A, KDM4A, KIAA0232, KIDINS220, KIF1B, KIF5B, KIFAP3, KIFBP, KLC1, KLF2, KLHDC2, KLHL24, KLHL31, KMT2C, KPNA4, KPNB1, KTN1, LAD1, LAMA2, LAMA4, LAMB2, LAMC1, LAMTOR1, LAPTM4B, LARGE1, LARP4, LCLAT1, LCOR, LDB3, LETM1, LGALS1, LGALS3, LGALS3BP, LGALS8, LHFPL2, LHFPL6, LIN7A, LMNA, LMO7, LMOD2, LNPEP, LPL, LPP, LRIG1, LRIG3, LRP1, LRP5, LRPPRC, LRRC28, LTBP1, LTBP2, LUM, MACF1, MACROH2A2, MAEA, MAGI2, MAOA, MAP1A, MAP1B, MAP2K4, MAP3K2, MAP3K20, MAP4, MAP4K3, MAPK1, MAPKAP1, MAPRE2, MARCHF7, MARF1, MARK3, MARK4, MASP1, MAST4, MB, MBD2, MBNL1, MBNL2, MCAM, MCCC1, MCCC2, MCF2L, MCL1, MCM3, MDH2, MED13, MED14, MEF2A, MESD, MEX3C, MFGE8, MFN2, MGAT4B, MGLL, MGP, MGST3, MIA3, MICU1, MIDN, MIGA1, MITF, MLEC, MLIP, MLLT10, MPC1, MPC2, MPHOSPH8, MPRIP, MRAS, MRC2, MRPL3, MRPL32, MRPL35, MRPS35, MRPS7, MSI2, MSN, MTDH, MTFR1L, MTPN, MXD4, MXRA7, MYADM, MYBPC3, MYDGF, MYH11, MYH6, MYH7, MYH9, MYL12A, MYL12B, MYL2, MYL4, MYL6, MYL9, MYLK3, MYO1C, MYOCD, MYOM1, MYOM2, MYOM3, MYOZ2, MYPN, MYZAP, NACA, NAP1L1, NAV1, NCAM1, NCEH1, NCK2, NCKAP1, NCOR1, NCOR2, NDFIP1, NDFIP2, NDN, NDRG2, NDRG4, NDUFA1, NDUFA10, NDUFA5, NDUFA6, NDUFA8, NDUFAB1, NDUFB6, NDUFS2, NDUFS6, NDUFV1, NDUFV2, NDUFV3, NEBL, NEK7, NES, NEXN, NFAT5, NFE2L1, NFIB, NFX1, NHLRC2, NIBAN1, NIPSNAP2, NMRK2, NNT, NPEPPS, NPTN, NR3C1, NR4A1, NRAP, NRARP, NRP1, NTM, NTN4, NUAK1, NUCB1, NUCLEOLIN, NUP214, NUP58, OBSCN, OGDH, OGT, OPA1, ORC2, OS9, OSBP, OSBPL8, OSBPL9, OST4, OTUD1, OXA1L, OXCT1, PABPC1, PAIP2, PAIP2B, PALLD, PALMD, PAM, PANK3, PARK7, PARN, PARP1, PARP14, PBX2, PCBP3, PCCA, PCDH7, PCGF5, PCM1, PCNX1, PCSK2, PDCD4, PDCD6IP, PDE12, PDE1C, PDE3A, PDE4DIP, PDE7A, PDHA1, PDHB, PDHX, PDK1, PDK2, PDK3, PDK4, PDLIM1, PDLIM5, PDP1, PDZD2, PEBP1, PER1, PERM1, PFKFB2, PFKP, PGAP4, PGM1, PGM5, PGRMC2, PHF10, PHF8, PHLDB2, PIAS1, PICALM, PIK3R1, PINK1, PITPNB, PKIA, PLCE1, PLCL1, PLCXD3, PLEC, PLEKHA5, PLIN2, PLIN4, PLN, PLPP1, PLPP3, PMP22, PMPCA, PMPCB, PNISR, PNPLA8, PNRC2, PODXL, POLR2L, POLR2M, POPDC2, POR, POSTN, POU2F1, PPARGC1A, PPFIA1, PPFIBP1, PPIB, PPID, PPIG, PPM1A, PPM1K, PPP1CB, PPP1R12A, PPP1R12B, PPP1R15B, PPP1R3A, PPP2CB, PPP2R1A, PPP2R5A, PPP3CB, PPP6R3, PRDM16, PRDX5, PRELP, PRKAA2, PRKACA, PRKAG2, PRKAR1A, PRKAR2B, PRKCSH, PRKDC, PRNP, PROS1, PROX1, PRPF8, PRR14L, PSAP, PSMA3, PSMB1, PSMB4, PSMD11, PSMD8, PSME3, PSMF1, PTGDS, PTGIS, PTN, PTPN3, PTPN4, PUM1, PUM2, PURA, PXYLP1, PYGB, QKI, RAB12, RAB14, RAB21, RAB2A, RAB33B, RAB3GAP1, RAB7A, RAC1, RAMP1, RAN, RASGEF1B, RASGRP3, RASSF3, RASSF8, RB1, RB1CC1, RBBP7, RBL2, RBM20, RBM24, RBPMS, RCAN2, RCN2, RCOR1, REPS1, RETREG1, REXO2, RFTN1, RGL1, RGMA, RHOA, RHOB, RHOBTB1, RHOBTB3, RHOT1, RIMOC1, RMDN1, RNASE1, RNF24, RO60, ROR1, RPA2, RPL11, RPL17-C18orf32, RPL3, RPL30, RPL3L, RPN1, RPN2, RPS12, RPS14, RPS4X, RPS6KB1, RPS8, RSRP1, RTCB, RTN4, RYR2, S100A1, SACS, SAMD4A, SAP18, SAR1B, SBDS, SCAF11, SCAPER, SCARA5, SCHIP1, SCOC, SDC2, SDHA, SDHB, SDHC, SEC16A, SEC24B, SEC24C, SEC31A, SEC31B, SECISBP2L, SEMA3C, SEMA4C, SEMA5A, SEPTIN2, SEPTIN9, SERINC1, SERINC3, SERPINB1, SERPINB6, SF3B3, SFRP1, SGCB, SGCD, SGCG, SGMS2, SGPL1, SH3D19, SH3PXD2A, SHANK3, SIAE, SIAH2, SKA2, SLAIN2, SLC11A2, SLC12A4, SLC16A1, SLC16A9, SLC19A2, SLC20A2, SLC25A3, SLC25A36, SLC27A6, SLC29A1, SLC38A7, SLC40A1, SLC41A1, SLC44A2, SLC5A1, SLC6A6, SLC8A1, SLCO5A1, SLK, SLMAP, SLX4IP, SMAD1, SMAD5, SMAD9, SMARCA1, SMARCA5, SMOC2, SMYD1, SMYD2, SNAPC3, SNAPIN, SNN, SNRK, SNRNP200, SNRPC, SNTA1, SNX5, SNX9, SORBS1, SORBS2, SORT1, SOS2, SP4, SPAG9, SPARC, SPARCL1, SPCS3, SPDYA, SPIN1, SPOCK1, SPOPL, SPPL2A, SPTAN1, SPTBN1, SRL, SRPX, SRSF1, SRSF5, SS18, ST3GAL1, STAG2, STARD7, STK38L, STOM, STRN3, SUCLA2, SUCLG1, SVIL, SYDE2, SYNM, SYNPO, SYNPO2, SYNPO2L, TACC2, TAGLN, TAOK1, TAX1BP1, TBC1D4, TCAP, TCF25, TCF4, TCP11L2, TECR, TECRL, TENM2, TENT5A, TEX2, TEX36, TGFBR2, TGM2, TGOLN2, THADA, THBD, THBS1, THBS4, THRAP3, TIMP2, TIMP3, TJP1, TLCD4, TLCD4-RWDD3, TLE5, TLN1, TLN2, TLR4, TM4SF1, TM9SF2, TM9SF3, TMBIM6, TMED10, TMED5, TMEM120A, TMEM123, TMEM167A, TMEM182, TMEM248, TMEM258, TMEM47, TMEM65, TMEM70, TMEM94, TMLHE, TMOD1, TMT1A, TMX2, TNFAIP1, TNFRSF11B, TNKS2, TNNI3, TNNT2, TNPO1, TNRC6A, TNRC6B, TNS1, TNXB, TOM1, TOM1L2, TOMM7, TOR1AIP2, TPM1, TRAK2, TRAM1, TRDN, TRIB1, TRIM23, TRIM44, TRIP12, TSC2, TSC22D1, TSEN15, TSPAN12, TSPAN3, TSPAN5, TSPYL1, TTN, TUBA4A, TUBB, TUSC2, TWSG1, TXLNB, TXNL1, TXNRD1, UBA1, UBA2, UBAC1, UBC, UBE2H, UBE2V2, UBE4A, UBN2, UGCG, UGP2, UNC45B, UQCRB, UQCRC1, UQCRC2, USO1, USP11, USP22, USP46, USP47, USP53, VCL, VDAC1, VDAC2, VDAC3, VGLL4, VIM, VPS13C, VWA8, VWF, WBP2, WDR74, WIPI1, WNK1, WSB1, WWC3, XIRP1, XIRP2, XPO4, XPR1, XRCC6, XRN1, YME1L1, YOD1, YWHAB, YWHAG, ZBTB20, ZBTB38, ZCCHC14, ZEB1, ZFAND3, ZFAND5, ZFAND6, ZFHX3, ZFP36, ZFR, ZNF106, ZNF644, ZNF710, ZNF91
Column: 41598_2019_41491_MOESM3_ESM.xls-miRNA_target_genes-Ensembl_Gene_ID
Caption: be targeted by at least 7 out of the 17 selected miRNAs (Supplementary Table **S6**)  Supplementary Table S6

Paper: PMC6465262
